Paper: PMC3278922 (part 10 of 18)
Gene lists read by software from the paper's tables and supplementary files (Rummagene). Names were converted to human gene symbols, whatever the organism studied; row order is not kept.

Column: srep00264-s3.xls-Supplementary_File_08-Gene_symbol
Caption: Supplementary InformationSupplementary_Datafiles_excelsheets
Genes (2152): SPG11, GNAI1, MPLKIP, DYNC1I2, TAFA3, HSF1, GNB1, SEC11C, NRGN, PAPSS1, HEXB, CD68, NXPH3, PPP2R5D, COX7A1, BCAS2, SLC4A7, PPP1R18, TSPO, TMEM101, MAML2, ZNF813, PEA15, RRAS, SNX4, WDR54, ARL16, OTUD5, ZHX1, BAG1, DYNLT1, ARL6IP1, PJA1, SGCB, ST6GALNAC6, PRPSAP2, CXADR, GMPPA, RCOR2, STMN2, GNB4, KLHDC3, ELOC, TUBGCP3, CDC42EP5, ARF6, CD2BP2, HACL2, DONSON, C1S, GCLM, LANCL1, CEP70, NDUFB6, TTC9C, ZNF675, MZT2B, TUBB2A, KIAA0232, MRPL22, PRDX5, SEC62, ATL3, HMGN4, FBXO32, BMPR2, YES1, SEC16A, CCR1, CCDC86, P4HA1, ZNF74, TP53INP1, EXTL1, KIAA2013, CNPY4, EMP3, EBF1, C1QB, ZNF532, DAPK2, ART3, ROPN1, EFNA4, NCOA5, ELOVL1, GRINA, KIAA1958, PBXIP1, GTF2F1, DDX41, SAP30BP, FUBP3, CCL13, GTF3C5, XG, NANS, MSH2, SAYSD1, C16orf46, NMI, PLEKHB1, ANAPC16, RABL2A, TNC, PARP10, ANGPT1, PMVK, WDR20, NFIC, GAB2, PAQR8, JPH2, AK1, DDA1, ISOC1, PCIF1, ZFAND2B, BMP8B, HELB, TFE3, TNKS2, TRIR, AHNAK2, AK3, STX5, ABHD17C, SLC16A5, PELO, SGCE, IFFO1, MAX, XYLT1, GGA2, PTMS, PRELID1, EEPD1, CYBA, GANAB, CRISPLD1, GLI4, PSMC4, IFI27, DUSP14, DCTN3, SMARCD3, ARL1, SETD6, PER3, NME7, UTP3, GPR137, MOSPD3, SH3BGR, SIGLEC10, RCN3, RNF166, SVIL, AIRIM, DNASE2, MYLK, TMEM80, FKBP8, PATJ, ACTN1, NUCB1, ZNF787, EVA1A, SPDL1, TMEM18, ERP27, ARL3, CTSC, DSG2, FBXO34, ZNF493, GALNT18, DOLK, LAMC1, PCSK1N, USP3, PDLIM7, SLC30A5, PSMG1, NRAS, MAGOHB, IFRD1, MRPL14, FAM162A, LAMC2, VWA8, VTI1B, BCKDHA, PLEKHG4B, GABARAPL1, EIF2S1, MFSD1, CLCN4, NINJ2, PLOD1, GSTM2, COG3, WNT5B, HPN, CPT1A, PMP22, TTLL1, NGDN, BRSK1, CUTA, BARX2, MANBAL, SNW1, AREG, CAP2, POLE4, ESM1, PRKAB2, TTC39C, MLLT11, ACTR10, ARMCX1, VPS13B, ARHGEF37, TMX1, RHNO1, LRRC14, MAPKBP1, BMP1, MRPS24, CDKAL1, OCIAD2, USE1, SPOUT1, RAB3IL1, POLDIP3, UPK3BL1, GORASP2, TMEM234, FERMT2, KLHL36, ANKRD6, DDI2, DCUN1D5, RTL8C, DYNC1LI1, JUP, NOMO1, TBXAS1, YWHAE, DNAJC1, P3H1, CD9, H1-10, ATG101, C1QA, ANXA4, ZNF92, AIG1, ATOSB, MAFG, NRBP1, ADHFE1, HCFC2, B4GALT1, NUBP1, AIFM2, NABP2, PLAAT1, CARD9, FABP3, COX7B, PURA, STING1, ZNF736, PPARA, PPP1R14A, NUP35, STRADB, ARFGAP2, CD63, NES, TPRG1L, ICE2, RIOK3, FLNA, MGA, SLC24A1, CMTM8, VIPAS39, RPP25L, MPHOSPH8, NFYC, KPNA4, PRXL2B, GPR137B, MED6, MFAP2, TM2D3, TECR, SFXN1, DNAL4, ODF2, IQSEC1, TRAPPC4, ALDH3B2, KCNMB1, TUBB6, NOAZFP, SUMO2, GAS2L1, CHST3, MOB3B, NPIPB3, MVD, RP2, GAR1, OVCA2, DNMT3A, LSR, RHOA, LOXL3, CRCP, CCN6, TUBA1B, UBE2R2, HBB, TRIB1, DERA, SCRIB, PDIA6, CDIPT, POFUT3, RASA3, VSNL1, LAGE3, SUGCT, SZRD1, SMU1, ATP6AP2, TFIP11, UBE2B, SQLE, PPP2R3A, LMNB2, HNRNPA0, CDC40, TGFBI, PLXNA2, RANGRF, DMAC1, PHF13, EPHA2, ANXA5, RNF7, ISCA2, PPFIBP1, SLC1A3, ATP2B4, TBC1D17, FGFR2, RPL21, BTBD7, KXD1, H3-5, MRPL18, GPATCH11, DHODH, GABRP, ATP10A, ATP8A1, PYGL, MLKL, NECAP2, SEC24A, DMXL1, KMT5A, BABAM1, LZIC, PPM1G, RCCD1, QPCTL, PRDM11, KAT6B, INO80E, RAB13, CNN2, BUD23, SERF1B, KDM7A, ZNF280D, TET1, TLR2, DGCR2, ADPRS, IL34, ZBED1, DOHH, TMUB1, CHRAC1, PPP5C, SLC35A2, ZFC3H1, KCMF1, CAVIN1, ELP6, RAB29, MCM2, HYCC1, POP7, NYNRIN, STPG1, CD55, ERG28, EPDR1, FKBP9, SLC29A1, ELMO1, ZNF579, DDX23, MDFIC, POLH, RAB6C, PDCD10, CACNB1, DMKN, ACP1, BLOC1S5, DMWD, TMEM39B, BABAM2, KIFBP, MRPL16, EXTL2, AKTIP, STC2, TCN2, FBXO10, PPAN-P2RY11, ELOF1, PDIA5, BCS1L, GALC, STIP1, SRSF4, TMEM183A, RORA, TOPORS, TPRA1, ZYX, HOXA4, RAB3IP, SSNA1, ZFTRAF1, PPP1R16A, ZMAT2, MPHOSPH10, PEX12, MGAT2, BNIP3, EPHB2, RAB8A, DENR, PTK7, CDC37L1, SESN1, TIMP3, HSPE1, PTS, CP, CTSA, EBAG9, RFX7, SRP54, TUSC1, MTMR14, TNFSF13, IL20RB, TEAD4, MLH1, ZNF574, ELP3, YJEFN3, AHSA1, YPEL4, HK1, APOL1, MBIP, DDX55, C19orf12, DPYSL3, DDX24, RNF26, SUMO1, RIN2, CINP, CUX1, FAM199X, EIF4E2, RAB33B, PLS3, IFIT1, KLHDC10, SOD2, MON2, SLC24A3, ZNF830, ZNF90, TMED2, RAB6A, PIGT, HCFC1R1, SLC6A11, TINF2, GPCPD1, MAP1LC3B, CCL8, DHDDS, ZNF141, C11orf52, SDC2, MYADM, PEDS1, POLI, HGH1, HTATIP2, MDFI, TRAPPC14, DBNL, NAPA, CAMTA1, STARD3, POGLUT2, H2BC21, AKR1E2, LEMD1, PRMT1, GNPTG, TPPP3, FBXL6, ID4, ALAS1, PGAP3, BMAL2, PHLDA1, ARNT, ANKH, ZNF512, CCNY, KCTD11, PDLIM3, SLC25A51, SOX4, MARCO, THOC6, DNAJB9, TBCA, PHF19, COLEC12, MANBA, CDKN2B, MFGE8, PTGFRN, NRSN2, UQCC2, ALMS1, ARCN1, ZBTB14, C8orf33, RNF214, NDUFA12, TSPAN5, SRRM2, HLA-F, POLD2, ENHO, SLC41A1, JAG2, ZNF696, FSTL3, DPF2, RTF2, PCYOX1L, TTYH1, TAB1, TATDN3, DDIT3, RFC1, LYRM2, PLEKHB2, NUDT2, C11orf58, TMEM50B, RPE, RCBTB1, GTPBP8, LRRK2, ARHGAP22, SLC10A3, NAALADL1, INTS2, IRAK1, KIAA1191, ADPRH, CDCA3, EIF2AK1, GPRIN2, BTG1, NUCKS1, HDAC1, AUTS2, COPS9, MCAM, UNC119B, PPM1F, TRPC1, SH3PXD2B, TNFRSF1A, PDCL, DNAJC25, YKT6, HOMER3, AQP5, WASHC1, DEK, TAOK2, HIGD2A, TCTN2, CHN1, BAG2, AFAP1, CYTH3, ACYP1, PRMT5, TMEM106C, PLAUR, NFKBIB, LEPROT, HNRNPUL2, CFAP410, AMOTL1, NEXN, MSR1, POFUT4, DAZAP1, NUDT9, RITA1, VDR, MYB, SHTN1, KCTD2, CBX4, FNBP1L, IFITM3, PMF1, PIK3AP1, NADK, IFI30, PRPS2, PAFAH1B2, IFI6, NMNAT1, NREP, PCBD1, SIAH2, DGKD, TOR4A, CIRSR, MCFD2, C11orf68, NOSIP, H2AX, TUBG2, RAB4A, HUS1, SNN, VAMP8, TOR1B, CHRNA5, MAF, MAFF, PAM16, GLRX, TTI2, CRYZ, EML2, ARPC5, SOX13, PPP1R14B, NIPAL3, FAM20C, SMARCA1, TMEM43, MIA3, SPEG, MIB2, MRI1, IK, SIRT7, RPS6KA4, RPP38, NPM3, SAA2, FOXJ3, GRK5, RPL39, ITGB7, USF2, LZTS2, RETREG2, TMX4, MPZL2, DDHD2, CEP85, COCH, NDRG1, OVOL2, PEBP1, LRRC41, PPP6R1, DPH6, APCDD1, SMYD2, MZT2A, BANF1, FXYD5, NSD3, PIP, CLMP, H4C2, PAIP2, RPS6, RICTOR, MDK, CCDC43, EZH1, DNAJC11, NUDT1, SCD5, NDUFA5, APOOL, RXRB, THYN1, STK3, TMED1, CIAO2B, DCUN1D3, PDIA4, DDAH1, TOX3, EEF1AKMT1, DDB2, VKORC1, DRAM1, QNG1, GAL3ST4, MTHFD1L, DDAH2, RAB24, MZT1, TMEM54, FHL2, TJP3, SUMF2, TREX2, CPNE8, PRICKLE1, CEP85L, ST8SIA6, SPAG16, HINFP, RPF2, IL10RB, VPS4A, SIRT2, SOX6, LTBP1, RAB14, KLHL18, GADD45A, VEGFA, MYL12A, CUTC, ZNF713, DOCK2, RALGPS2, COL8A2, ZNF517, PM20D2, EXD2, TMEM14A, SDE2, DHRS4L2, GNAI3, PSMC3, DGCR6L, LXN, RPL18A, ZNF799, CDCA5, ARHGEF38, BAX, TP53I13, PMAIP1, ENY2, ME1, BCKDHB, UFD1, PKMYT1, DAPK3, TRIM39, ZC3HC1, GPR68, FAM114A1, B4GALT4, RAB23, ARRB2, FRMD8, ACIN1, PLEKHG4, CHST10, URM1, EEF1G, TTC22, CDC37, DNAJB11, ATP5MG, ARHGAP32, MSANTD4, MTMR3, CTNNBL1, MINDY1, PLA2G2A, MICALL1, GSDMD, TREM2, BATF, PLEKHS1, HNRNPCL1, DNAJB4, FXYD6, GDPD1, SLC4A3, SLC43A3, ETV6, NCBP2, ADM, MSRB3, ZNF841, CFAP20, LMF2, P3H4, ACP2, YTHDC2, SYNPO, RGP1, HNRNPH3, KLK7, VAMP2, EMILIN2, KRT16, ANGPT2, PEX1, RHBDD3, TRERF1, KCNK5, MAOB, MAPK7, ZSCAN29, ITGAM, KATNAL1, TRAPPC1, SNRPE, SNTB1, BBS7, FOXK1, STMN1, ME2, MED12, COG4, ZNF79, STAT6, SPIN4, LRIG1, WDHD1, WDR45B, MAGED4B, LMOD1, SAXO6, RGS14, MRPL24, PLPP4, TBC1D12, C1QTNF1, HPF1, MBTPS1, CARD19, VGLL1, MRFAP1, TBC1D19, CLIC1, CGAS, MAN2B1, HSD17B6, IGFBP5, MKRN2, PSMC1, KLK8, AP4M1, TNFSF15, ERF, SLC25A13, RAP2B, MAD2L2, KIF3A, TAS2R14, IL17RC, DPY30, ZNF839, ALKBH6, HDAC3, EPOP, TMEM242, C9orf152, CD82, RAB31, ACTL6A, SYNJ2, SLC16A4, MICU1, ZNF700, GSTK1, PLIN2, CYRIB, IRX1, TWSG1, DUSP4, TXNDC11, NFKBIE, ABI1, NDUFS6, TUBA1A, MRTFB, PRSS16, RGCC, APBB1, IGFBP3, SPSB1, TMUB2, PSMB9, AARD, RAB18, LY6K, MPV17, EYA2, SWI5, SAA1, PPM1H, CDC23, SERP1, TMC5, MRPS14, PSRC1, BTBD3, CNOT12, TRAPPC3, SAE1, LACC1, UBE2H, FAIM, TFF3, RALBP1, CD59, AK2, ZNF681, LILRB2, ZNF217, RRAGD, BCL11B, H1-0, EMSY, FAM50A, DPM3, BOD1, SRI, YIF1A, SEMA4F, MS4A1, DNPH1, PQBP1, ZBTB22, CTSL, SERPINB5, SPHK2, ZBTB3, MRPL17, TBCB, TXNL4A, RPL12, TMEM147, SPCS2, SNRNP35, KDM1B, TBP, MCTP1, UBE2D3, TRIM26, SNRPA1, C1orf216, NOP53, ARL6IP6, DCLRE1B, JPT1, CALR, RAB38, ARHGEF10L, ZNF444, KTN1, ZNF324, VPS26B, ESS2, ALG13, MELTF, PCSK7, PTPN23, MEA1, YDJC, CCNQ, TFAM, BIRC6, MRGBP, LAYN, OAS1, SMCO4, BTBD10, MTMR9, BTN2A1, BTN3A2, KIFC2, TCF19, SCML2, GTF2I, TMED7-TICAM2, CACYBP, PSMC6, PIN4, MTG2, LSM12, PREB, RUSC2, AS3MT, KITLG, MAGED4, NRBP2, RALGAPA2, EIF2D, USP20, FMO2, P2RX4, TMEM182, HCLS1, TRUB2, LRR1, CYTH2, RAB11A, BTG3, VPS4B, DDX11, MEGF8, PFKP, TMA16, COA3, RHOBTB1, PRSS23, BEX3, COQ2, METTL21A, FCF1, RESF1, ACAT1, P3H2, GIPC1, ANKRD36, GTF2H5, C6orf89, HDAC5, CHTF8, TBC1D1, CBX6, TAGLN2, ASCC2, C9orf85, NRP1, RSU1, ENGASE, GPC2, CC2D2A, GPATCH3, TRIP10, BACC1, MTMR2, PKIG, SOSTDC1, SPDEF, CCDC137, NET1, JOSD1, CDK11A, PTP4A3, CCDC85B, COA6, BPNT1, CDK9, BOP1, CCDC51, CNTLN, ST3GAL2, COA7, SECISBP2, TLE3, DFFA, CEBPD, SPRED2, TCEAL4, B3GALT6, VCP, CCHCR1, CNTNAP2, CCDC82, ERBB2, PCCA, IFT52, PLK1, PNMA8A, CERS5, MT2A, COXFA4L2, HPRT1, NRARP, UNC5B, EIF5B, MAP3K6, TMEM161A, GYPC, MCUB, TFAP4, CCS, RAP1A, DDR2, C1GALT1, PDCL3, DOP1A, ZNF584, RHEB, PRKRIP1, TIPARP, H3-3B, HECTD3, ZNF443, EHBP1L1, SPINDOC, NUDC, B3GNT5, ZNF701, KLHL21, INPP5A, DENND4A, UBE2K, NDUFC2, SNX7, IL32, BLCAP, CRELD2, DKK1, CD2AP, STRN4, NUP37, TBCE, SLC66A2, NDFIP1, CAMSAP3, CDH11, INTS6, ZNF589, AXL, MCRIP1, GIMAP4, EIF4EBP1, ACTR3, ABCF3, LMAN2, TMEM47, TMEM184A, FBXW4, ZNF783, CEP63, NT5C3B, ENTPD1, ATF5, SPTY2D1, FNIP2, RPL24, CNOT8, SLC35D4, TRIM67, SAR1A, BEND6, EIF5A2, KLF15, SERPINB8, MEX3D, ACBD6, SURF2, RB1, KCNK2, XRCC4, GPX1, SIRT3, LYPD1, NDEL1, ZNF462, FNIP1, ZNF595, FDXACB1, BUD13, CTU1, EMC10, MAPK6, MCCC2, ZFYVE1, NR1H2, GPX8, BCAT2, HEPH, JMJD6, SKIL, CD99L2, ZFX, PRDX3, PMM1, SMPD1, HMGCS2, ATG3, HNRNPAB, PKN1, IFIT2, ARL6, PIDD1, AMIGO2, ZNF503, SNUPN, DNLZ, KAT5, BFAR, CENPT, TFCP2L1, CD109, SMIM29, VPS28, CCNJ, ERP29, COMMD2, GLIPR2, SRFBP1, FSTL1, SACK1H, SPEN, THOC1, CARHSP1, DMAP1, SLFN13, SNX2, PDHB, TJAP1, CFDP1, CCDC61, CNOT6L, CCDC124, ZNF358, CCDC163, ACD, NBEAL2, SLC12A4, SAV1, LRRC26, SHISA4, LAMB3, IGFBP2, HNRNPA2B1, DMXL2, AHR, SECTM1, CMC2, PPM1M, KLHDC8B, FZD8, PXYLP1, PDE1C, TIMM50, ERAP1, PPHLN1, PRMT2, H4C5, FAM219A, TTC21B, CCDC28B, SMIM12, GRIPAP1, NSMCE3, CALD1, PLOD2, FCGR3A, WWTR1, POC1B, ATP2B1, ZSCAN32, TSN, PARP1, S100A1, TOM1L2, IFNAR1, SCO2, CNTROB, PPARG, ARHGAP28, RHOC, AP1S3, ADORA3, SCNM1, GTF3C6, SERF1A, MARVELD1, C3orf38, WDFY3, CCDC12, HENMT1, CFHR1, GLRX2, NUDCD2, RPS19BP1, C2orf76, ARHGEF9, DTX3, GSDMC, LIX1L, DDIT4, ZSCAN18, ST3GAL6, SHC1, CXXC1, MBD1, FYTTD1, NUP155, RBP1, C3AR1, ATXN7L3, FOLH1, PNKP, NCSTN, EPG5, ACACA, C1orf174, NCK2, COL4A2, CAAP1, MRAS, APLN, TRIM29, FOXK2, FN3KRP, ACBD3, ATL1, GLTP, BNIPL, ABHD8, YIPF3, AQP1, RIT1, MED29, PSMD4, PRRC2C, NBEA, HPSE, USP5, FAM32A, MBOAT1, ESRRA, NF2, TMEM38A, RUFY1, THBS3, SLF2, SLC5A3, RHPN1, ARHGAP30, VPS26C, SH2D2A, ZNF276, TNK2, ANPEP, DGAT1, NTAN1, KANK1, TBCC, SEC11A, POGLUT3, IDE, ACSL4, UGGT1, UROD, SFXN4, TCP11L2, PAK1, PLEKHG2, SVBP, TFEB, GINM1, XPC, HAPLN3, FOSL2, HDHD5, SLC52A2, FBLIM1, CDCA4, BTBD19, TM2D2, CD99, PPP6R3, CIART, IFIT3, ANKS6, CD93, CDH3, MYL9, SACS, NAT14, PLEKHG1, OBSL1, HNRNPL, GRB2, MLEC, SHFL, LY6E, NSUN4, TEAD2, CITED4, TPM3, GOLGA7, IRF2BPL, CPVL, PLEKHO1, ARL8A, NPR3, CNPPD1, DEF8, SIPA1L3, MFSD2A, EID2, TMEM62, BCL2L13, EHBP1, ALKBH2, CDK12, SLFN12, ADAP2, JOSD2, IRF3, AJUBA, YPEL1, STK17B, RECK, MAP7D1, EDN2, ZBTB48, GOLIM4, FBXL19, GPR155, PLGRKT, CHEK1, TLR3, NISCH, AMT, PRXL2C, FST, CALU, BUB3, RHOG, GON7, EIF6, LSM14A, SLC25A19, CBX7, ZNF254, ABTB2, CPSF2, COL9A2, KMO, LPIN3, PPP2R5B, TMEM139, PMPCB, ABTB1, RAB27A, RMI1, WDR26, MYORG, EFHD2, SLC37A1, SERAC1, CROCC, CRELD1, CEBPB, NOMO3, SDHAF4, RNF146, SYDE1, GPR161, RREB1, DYNLRB1, FKBP2, ANGPTL2, STAC2, FAM177A1, ADCK5, MMP14, NEMP2, AKAP11, DNTTIP1, FAM76A, MTMR11, ZNF524, C1QC, JRKL, B4GALT7, TM4SF1, FASN, FKBP4, MYDGF, YTHDC1, IFI27L2, TSPAN1, GYS1, PSMC2, NAA40, NGRN, PRKAR2A, EXOC6, ACADSB, HNRNPM, CDK17, CSRP2, SMO, PRKCD, PRTFDC1, SPATS2L, PDCD5, TENT4A, KRT10, TPM2, IGFBP7, S100A2, DNAJC15, MOCS2, PLCXD1, TIMM22, RABL2B, ASB1, ZNF785, ARL13B, TCF25, ISG15, MECR, NCOA7, ABI3BP, HRCT1, ACOT13, MAGI1, SKOR2, CALHM2, KAT8, RAB34, SUB1, TEX261, XTBD1, TCEAL9, TSPAN3, TPM1, MXI1, CHL1, COL8A1, VTCN1, HLA-A, GLT8D1, PLEKHH3, CHID1, HLA-DPB1, ZNF43, LGALS1, THBS2, MIEN1, EMC7, BPGM, ASH2L, MOAP1, ZNF212, PRRG4, ZNF138, ULBP3, KDM6A, ERI3, TIMM23B, JDP2, HS6ST1, CNDP2, LLPH, KGD4, EXOSC5, DDHD1, PDGFC, ANXA1, TSG101, ESAM, SLC38A5, PRKCI, ALYREF, LOXL2, ATIC, STX10, BCAM, PPIG, LPCAT2, EXOSC3, CDV3, UQCC4, F12, SCRN3, CD300A, ZBED8, RAB7A, LOX, NAT9, YIF1B, STAT3, CUEDC2, OXCT1, CEP44, SYT11, RNF114, SRSF9, ZNF76, VMA22, TEF, STX4, CASP8AP2, MYO1E, ABHD4, EPS8L2, GOLPH3L, PYGB, PARVB, LRRC8D, DCPS, PFDN6, TIMM17B, ZBTB2, SNX6, HSD17B14, CAVIN3, VANGL2, SORT1, FLT1, VDAC3, ABCF1, PPP1R15A, ZBTB9, CTTNBP2NL, NUDT14, INHBA, DHX16, KLF6, CDK5RAP3, ATXN3, GSAP, OS9, EIF4A3, ALDH1B1, ACTR3B, KICS2, DEPP1, HACD1, HSD17B12, SNRNP70, TMEM79, CBR3, RPL26L1, TFPT, ABCC10, NHSL3, DBN1, KCTD17, RPS29, TBC1D5, ISY1, CSRP1, FKBP10, PCGF1, IRF5, TMEM45A, VAT1, FKBP14, AAMP, HOMEZ, TAP2, NAA50, SORBS1, TOP1MT, OSBPL1A, RAB5C, PLCG1, TLE2, MB21D2, KLK6, LARP6, MR1, DHX38, KLK5, CRABP1, RENBP, RASSF1, ATP6V1B2, IFT172, UBL7, PLEKHA3, SPART, ARHGEF1, HSP90B1, CAPG, LY6G5B, UBE2E3, AMMECR1, ANKRD54, PCNP, ALDH7A1, NCAPD3, NFE2L1, SMAD3, ZNF274, SPSB4, GCNT1, HAUS5, ETV1, ZNF768, ARLN, PUF60, CYP4Z1, NOMO2, MTREX, METRNL, CAB39L, PTGER4, APP, PLOD3, SETDB2, EMP1, TTC27, ING4, CDKN2C, DNAJC18, EPPK1, POP5, SELE, C2CD2, RCSD1, B3GAT3, SPATS2, PAQR7, CNPY3, GAS6, XXYLT1, SOX10, KRT23, ELN, TRIM56, PLEKHA4, UBASH3B, CNBP, GSDME, TMEM217, TRIM17, CRACDL, PDGFB, NDUFB3, RSAD2, CLEC5A, CCSER1, GPATCH1, KIF13B, IFI35, TNNT1, SDF2L1, COA8, DYRK3, UQCC3, STOML1, CSGALNACT2, RMI2, SUN2, SLC4A2, ZNF428, SP4, MGAT4A, VPS13C, RCN2, CENPW, NBPF9, VPS8, HIPK3, SLC16A3, GTPBP2, CRTC2, SBF1, GLMP, APEX1, TSLIG3A, BCL2L12, TBC1D30, ANKRD26, APOL6, KCNRG, SYNE4, NT5C, SYNE3, ATOSA, HEXIM1, CADM1, GFOD2, FAM156A, ZNF219, CCDC102A, BIN2, NTN1, HSPA4L, PRCC, SUPT20H, MAGEF1, MIMS1, PPP4C, USP18, ABHD14A, PDLIM2, POLD1, ZMAT3, NDUFA11, RALA, MTCL2, INPP5E, CD200, GSE1, SMAD7, TMEM186, ZNF707, TMEM176B, COPZ2, KLHL7, UBA2, RAB21, GAPDH, INSIG2, PLPBP, EXO5, VPS72, TSPAN18, DNAJB2, FKBP7, OGDH, GBE1, ARL4C, HS6ST3, NT5E, BIN1, FOXO4, RAB27B, COL11A1, POFUT1, HLA-DRB1, SART1, GPR22, HIRIP3, HRAS, PLSCR1, ERBB4, MAP2, TXNRD3, TMEM125, MEX3B, NFKBIL1, SSR3, ZNF432, CFL2, SETD3, SIX5, SH3BP5, TIMMDC1, MTSS2, TMEM45B, IMPACT, TMEM107, KLHL23, TRIM21, ARHGEF35, FAM120AOS, CXCL16, LMNA, ANP32E, OASL, URGCP, NSA2, LST1, IL1B, BRK1, LNP1, BCL7B, TRIM41, IPO5, DOK5, SNU13, TSPAN33, FIBP, HAUS1, INF2, TMEM219, TMED9, ROPN1B, TMBIM4, QTMAN, SLU7, RILPL1, AFDN, CYTH4, SPP1, PSMD9, AAGAB, TWF2, DNAJA1, KRT18, NPM1, UPP1, DHRS1, YME1L1, LAMTOR5, GARRE1, LTA4H, RDH11, HLA-B, FMR1, HERC1, ITGBL1, KDSR, CENPN, TBC1D25, TSLIG1, LRP2, ZBTB26, NUMB, OLA1, MEX3C, SDHAF2, MYL6B, CBR4, IFI27L1, RUNDC1, FXR2, FZD7, TDRKH, ETF1, KRI1, RALGAPB, ARL15, RMDN1, SNX12, MX1, CCL5, TMEM200A, ADD2, SEC61A2, C8orf82, CTSB, MRPS33, PSME3, FAM241B, CCL2, SAR1B, SLC20A2, EDF1, BIN3, C1R, ZNF385D, LAP3, FLOT1, DOK2, PHETA2, KCNJ8, TPM4, FAM180A, GABPB2, RTKN, NAPRT, FOXA1, ROBO3, TADA2A, DIS3L, GPT, PTEN, EIF2AK2, FAM193A, STX2, CMSS1, DRC9, SLC25A14, CALM3, UBE2Q1, UBXN1, S100A10, LUZP1, ORAI2, NUPR1, MBP, DSC2, PSMA6, EXT2, MUCL1, CDK2, CDPF1, LIN37, CYB5R1, ESYT2, CDKN1A, TMEM237, GPKOW, GLYCTK, EIF2AK3, AGBL5, RSL1D1, GIN1, DACH1, BAG5, SPC25, ANTKMT, TRIM35, FJX1, BBS5, HDAC11, FYCO1, HECTD4, SUPT5H, RNH1, NAB2, C1orf198, EXOSC4, CDIP1, ZNF107, THRAP3, CLEC11A, CLDND1, SLTM, CYB561D1, TNFRSF1B, PIH1D1, HFE, CHMP4B, MNMIP1, PTGR2, RBBP5, COLGALT1, TYW5, CAP1, CNN3, GLRX5, KRT15, CLTC, CDKL1, SMS, UBALD1, PLP2, KRT17, XPO7, SPI1, CXXC4, DCAKD, DBR1, IL33, TNIP1, SIGLEC9, CCDC117, NUP42, MACROD1, TGFB1, FNDC4, MCAT, THAP7, WNT9A, GJA5, ST3GAL3, ORC5, PAGR1, COPS7A, SLC60A2, GRB7, IKZF5, CMC4, EDARADD, TNXB, AGO2, KRCC1, FAM168B, RRAGA, TRAM2, ZNF678, TMEM167B, HLA-E, SFXN3, NRBF2, SPICE1, GALNT7, PLEKHF1, GSTM3, TRNP1, ZNF385A, ATP10D, WDR47, UBE2S, RARRES2, GLOD4, TNIP2, DLC1, FIS1, WDR75, CDKN2A, FZD1, MANF, MRPL3, SLC27A3, ASB13, DLGAP5, PXMP2, RAB35, MXRA7, MDM2, VPS39, IKBIP, IMPA2, CCDC92
